Paper: PMC7492238
Source: Rummagene, which extracts columns of genes from supplementary tables. Genes are given as human symbols even where the study used another organism, and not in the table's order.

Column: 41598_2020_71674_MOESM14_ESM.xlsx-Disease_network-Unnamed_1; 41598_2020_71674_MOESM12_ESM.xlsx-Sheet1-Unnamed_1
Caption: a host-microbe disease network of IBD co-existent ReA (Fig. 6 and see Supplementary Table **S14**)  Supplementary Table S14
Genes (312): A4GALT, AACS, AASS, ABCA1, ABCC1, ABCC3, ACACB, ACADM, ACADSB, ACAT1, ACE, ACE2, ACOT8, ACSS2, ADA, ADI1, AGA, AGL, AGMAT, AGPS, AGXT, AK5, AKR1A1, AKR1D1, ALAD, ALDH18A1, ALDH7A1, ALDH9A1, ALG1, ALG11, ALG12, ALG2, ALG3, ALG6, ALG8, ALOX12B, AMACR, AMD1, AOC3, AOX1, APIP, APRT, AQP8, ARSA, ARSB, ASAH1, ASMT, ASNS, ASS1, ATIC, AUH, B3GALNT1, B3GALT5, B3GNT2, B4GALNT1, BAAT, BPGM, BTD, C2, C3, CAD, CAT, CBS, CDIPT, CDO1, CES2, CH25H, CHAT, CHIA, CMA1, CMAS, CMPK1, COASY, COQ2, COQ3, COQ5, COQ6, COQ7, CPOX, CRP, CS, CTH, CYP11A1, CYP11B2, CYP1A2, CYP1B1, CYP26A1, CYP27A1, CYP2C19, CYP2C8, CYP2C9, CYP39A1, CYP3A4, CYP3A7, CYP46A1, CYP51A1, CYP7B1, DBH, DCK, DCXR, DDC, DDO, DERA, DGUOK, DHCR24, DHDDS, DHDH, DHODH, DLAT, DLD, DMGDH, DOLK, DPAGT1, DPYD, DPYS, DTYMK, DUT, EPHX1, ESD, FAH, FASN, FDFT1, FDXR, FECH, FH, FHIT, FPGS, FTCD, FUT3, FUT8, FUT9, G6PD, GAA, GALC, GALE, GALT, GAMT, GANAB, GATM, GBE1, GCDH, GCH1, GCNT2, GFUS, GGH, GLB1, GLS, GLYCTK, GM2A, GMDS, GMPS, GNE, GNMT, GNPAT, GNS, GOT1, GPD1, GPD2, GPHN, GPI, GPT, GPT2, GRHPR, GSR, GSS, GSTZ1, GUSB, HCCS, HGD, HGSNAT, HIF1A, HLA-B, HLA-DRB1, HLCS, HMBS, HMGCL, HMGCR, HNMT, HPGD, HPRT1, HSD11B1, HSD11B2, HSD17B12, HSD17B4, HSD3B7, IDUA, IL4I1, IL6, ITPA, IVD, KARS1, KHK, KMO, KYNU, LCAT, LCT, LDHA, LDHD, LDLR, LIAS, LIPT1, LPL, LSS, LTA4H, LTC4S, MDH2, MGAM, MGAT1, MGAT2, MLYCD, MMUT, MOCS1, MOCS2, MOGS, MPI, MTFMT, MTHFD1, MTHFD2, MTHFR, MTR, MTRR, MVD, MVK, NAGA, NAGLU, NAGS, NAT1, NMNAT1, NNMT, NNT, NQO1, NSDHL, NT5E, OAT, ODC1, OTC, PAH, PC, PCK1, PCK2, PCYT2, PEMT, PFAS, PGD, PGM3, PGP, PGS1, PHGDH, PHYH, PIGN, PIK3C3, PLCB1, PMVK, PNMT, PNP, PNPO, PNPT1, PPAT, PPOX, PSAT1, PTDSS1, PTEN, PTS, PUS1, QDPR, RDH5, RPE65, RPIA, SAT1, SCARB1, SGPL1, SGSH, SHMT1, SI, SLC16A1, SLC18A3, SLC25A17, SLC2A1, SLC33A1, SLC35A1, SLC5A6, SLC5A7, SLCO1B1, SOD1, SOD2, SOD3, SORD, SPR, SQLE, SRM, ST3GAL5, ST3GAL6, STS, SULT1E1, SULT2A1, SULT2B1, SUOX, TALDO1, TAT, TH, TK1, TLR4, TPK1, TPO, TYMS, TYR, UGCG, UGDH, UGT8, UROD, UROS, XDH

Column: 41598_2020_71674_MOESM11_ESM.xlsx-Sheet1-Unnamed_1
Caption: with non-specific protein diagnostic markers of IBD and ReA were obtained (see Supplementary Table **S11**)  Supplementary Table S11
Genes (394): A4GALT, AACS, AASDHPPT, AASS, ABAT, ABCA1, ABCC1, ABCC3, ACACB, ACADM, ACADSB, ACAT1, ACAT2, ACE, ACE2, ACLY, ACMSD, ACOT12, ACOT8, ACOX2, ACSS2, ADA, ADH5, ADI1, ADPGK, AFMID, AGA, AGL, AGMAT, AGPS, AGXT, AGXT2, AK3, AK5, AKR1A1, AKR1D1, ALAD, ALDH18A1, ALDH4A1, ALDH7A1, ALDH9A1, ALG1, ALG11, ALG12, ALG2, ALG3, ALG5, ALG6, ALG8, ALOX12B, AMACR, AMD1, AMDHD1, AMT, AOC3, AOX1, APIP, APRT, AQP8, ARSA, ARSB, ASAH1, ASMT, ASNS, ASS1, ATIC, AUH, B3GALNT1, B3GALT5, B3GNT2, B3GNT3, B3GNT5, B4GALNT1, B4GALT5, BAAT, BCAT2, BCO1, BPGM, BTD, CAD, CAT, CBS, CDIPT, CDO1, CES2, CH25H, CHAT, CHDH, CHIA, CMA1, CMAS, CMPK1, CMPK2, COQ2, COQ3, COQ5, COQ6, COQ7, CPOX, CPS1, CRLS1, CRP, CS, CTH, CYP11A1, CYP11B2, CYP1A2, CYP1B1, CYP26A1, CYP27A1, CYP2C18, CYP2C19, CYP2C8, CYP2C9, CYP2F1, CYP39A1, CYP3A4, CYP3A7, CYP46A1, CYP51A1, CYP7B1, DBH, DCK, DCTD, DCTPP1, DCXR, DDC, DDO, DEGS1, DEGS2, DERA, DGUOK, DHCR24, DHDDS, DHDH, DHODH, DLAT, DLD, DMGDH, DOLK, DOLPP1, DPAGT1, DPYD, DPYS, DTYMK, DUT, ENOPH1, EPHX1, ESD, FAH, FASN, FDFT1, FDXR, FECH, FH, FHIT, FPGS, FTCD, FUT3, FUT8, FUT9, G6PD, GAA, GAL3ST1, GALC, GALE, GALM, GALT, GAMT, GANAB, GART, GATM, GBE1, GCDH, GCH1, GCNT1, GCNT2, GDA, GFUS, GGH, GLB1, GLS, GLYCTK, GM2A, GMDS, GMPS, GNE, GNMT, GNPAT, GNS, GOT1, GOT2, GPD1, GPD2, GPHN, GPI, GPT, GPT2, GRHPR, GSR, GSS, GSTZ1, GUK1, GUSB, HAAO, HCCS, HGD, HIF1A, HLA-B, HLA-DRB1, HLCS, HMBS, HMGCL, HMGCR, HNMT, HPGD, HPRT1, HSD11B1, HSD11B2, HSD17B12, HSD17B4, HSD3B7, HYI, IDUA, IL4I1, IL6, INPP1, ITPA, ITPK1, IVD, KARS1, KDSR, KHK, KMO, KYAT1, KYNU, LCAT, LCT, LDHA, LDHD, LDLR, LIAS, LIPT1, LIPT2, LPL, LSS, LTA4H, LTC4S, MCEE, MDH2, MGAM, MGAT1, MGAT2, MGAT3, MLYCD, MMUT, MOCS1, MOCS2, MOGS, MPI, MTFMT, MTHFD1, MTHFD2, MTHFR, MTR, MTRR, MVD, MVK, NADSYN1, NAGA, NAGK, NAGLU, NAGS, NANP, NANS, NAPRT, NIT2, NME4, NMNAT1, NNMT, NNT, NQO1, NSDHL, NT5C, NT5C3A, NT5E, NT5M, NTPCR, NUDT12, NUDT2, OAT, ODC1, OTC, PAICS, PC, PCK1, PCK2, PCYT2, PDXK, PEMT, PFAS, PGD, PGM3, PGP, PGS1, PHGDH, PHOSPHO1, PHYH, PHYKPL, PIGB, PIGN, PIK3C3, PISD, PLCB1, PLPP1, PMVK, PNMT, PNP, PNPO, PNPT1, PPAT, PPCDC, PPCS, PPOX, PRODH2, PSAT1, PTDSS1, PTDSS2, PTEN, PTS, PUS1, QDPR, QPRT, RDH5, RPE65, RPIA, SAT1, SC5D, SCARB1, SGPL1, SGPP1, SGSH, SHMT1, SHMT2, SI, SLC16A1, SLC18A3, SLC25A10, SLC25A17, SLC27A2, SLC2A1, SLC33A1, SLC35A1, SLC35D2, SLC5A6, SLC5A7, SLCO1B1, SMPD3, SOD1, SOD2, SOD3, SORD, SPR, SQLE, SRM, ST3GAL5, ST3GAL6, ST6GALNAC6, ST8SIA1, ST8SIA5, STS, SULT1E1, SULT2A1, SULT2B1, SUOX, TALDO1, TAT, TH, TK1, TLR4, TPK1, TPO, TRMT1, TYMS, TYR, UGCG, UGDH, UGT8, UPRT, UROC1, UROD, UROS, UXS1, XDH

Column: 41598_2020_71674_MOESM11_ESM.xlsx-Sheet1-Unnamed_15
Caption: with non-specific protein diagnostic markers of IBD and ReA were obtained (see Supplementary Table **S11**)  Supplementary Table S11
Genes (400): A4GALT, AACS, AASDHPPT, AASS, ABAT, ABCA1, ABCC1, ABCC3, ACACB, ACADM, ACADSB, ACAT1, ACAT2, ACE, ACE2, ACLY, ACMSD, ACOT12, ACOT8, ACOX2, ACSS2, ADA, ADH5, ADI1, ADPGK, AFMID, AGA, AGL, AGMAT, AGPS, AGXT, AGXT2, AK3, AK5, AKR1A1, AKR1D1, ALAD, ALDH18A1, ALDH4A1, ALDH6A1, ALDH7A1, ALDH9A1, ALG1, ALG11, ALG12, ALG2, ALG3, ALG5, ALG6, ALG8, ALOX12B, AMACR, AMD1, AMDHD1, AMT, AOC3, AOX1, APIP, APRT, AQP8, ARSA, ARSB, ASAH1, ASMT, ASNS, ASS1, ATIC, AUH, B3GALNT1, B3GALT5, B3GNT2, B3GNT3, B3GNT5, B4GALNT1, B4GALT5, BAAT, BCAT2, BCO1, BPGM, BTD, CAD, CAT, CBS, CDIPT, CDO1, CES2, CH25H, CHAT, CHDH, CHIA, CMA1, CMAS, CMPK1, CMPK2, COASY, COQ2, COQ3, COQ5, COQ6, COQ7, CPOX, CPS1, CRLS1, CRP, CS, CTH, CYP11A1, CYP11B2, CYP1A2, CYP1B1, CYP26A1, CYP27A1, CYP2C18, CYP2C19, CYP2C8, CYP2C9, CYP2F1, CYP39A1, CYP3A4, CYP3A7, CYP46A1, CYP51A1, CYP7B1, DBH, DCK, DCTD, DCTPP1, DCXR, DDC, DDO, DEGS1, DEGS2, DERA, DGUOK, DHCR24, DHDDS, DHDH, DHODH, DLAT, DLD, DMGDH, DOLK, DOLPP1, DPAGT1, DPYD, DPYS, DTYMK, DUT, ENOPH1, EPHX1, ESD, FAH, FASN, FDFT1, FDXR, FECH, FH, FHIT, FPGS, FTCD, FUT3, FUT8, FUT9, G6PD, GAA, GAL3ST1, GALC, GALE, GALM, GALT, GAMT, GANAB, GART, GATM, GBE1, GCDH, GCH1, GCNT1, GCNT2, GDA, GFUS, GGH, GLB1, GLS, GLYCTK, GM2A, GMDS, GMPS, GNE, GNMT, GNPAT, GNS, GOT1, GOT2, GPD1, GPD2, GPHN, GPI, GPT, GPT2, GRHPR, GSR, GSS, GSTZ1, GUK1, GUSB, HAAO, HCCS, HGD, HGSNAT, HIF1A, HLA-B, HLA-DRB1, HLCS, HMBS, HMGCL, HMGCR, HNMT, HPGD, HPRT1, HSD11B1, HSD11B2, HSD17B12, HSD17B4, HSD3B7, HYI, IDUA, IL4I1, IL6, INPP1, IPMK, ITPA, ITPK1, IVD, KARS1, KDSR, KHK, KMO, KYAT1, KYNU, LCAT, LCT, LDHA, LDHD, LDLR, LIAS, LIPT1, LIPT2, LPL, LSS, LTA4H, LTC4S, MCEE, MDH2, MGAM, MGAT1, MGAT2, MGAT3, MLYCD, MMUT, MOCS1, MOCS2, MOGS, MPI, MTFMT, MTHFD1, MTHFD2, MTHFR, MTR, MTRR, MVD, MVK, NADSYN1, NAGA, NAGK, NAGLU, NAGS, NANP, NANS, NAPRT, NAT1, NIT2, NME4, NMNAT1, NNMT, NNT, NQO1, NSDHL, NT5C, NT5C3A, NT5E, NT5M, NTPCR, NUDT12, NUDT2, OAT, ODC1, OTC, PAH, PAICS, PC, PCK1, PCK2, PCYT2, PDXK, PEMT, PFAS, PGD, PGM3, PGP, PGS1, PHGDH, PHOSPHO1, PHYH, PHYKPL, PIGB, PIGN, PIK3C3, PISD, PLCB1, PLPP1, PMVK, PNMT, PNP, PNPO, PNPT1, PPAT, PPCDC, PPCS, PPOX, PRODH2, PSAT1, PTDSS1, PTDSS2, PTEN, PTS, PUS1, QDPR, QPRT, RDH5, RPE65, RPIA, SAT1, SC5D, SCARB1, SGPL1, SGPP1, SGSH, SHMT1, SHMT2, SI, SLC16A1, SLC18A3, SLC25A10, SLC25A17, SLC27A2, SLC2A1, SLC33A1, SLC35A1, SLC35D2, SLC5A6, SLC5A7, SLCO1B1, SMPD3, SOD1, SOD2, SOD3, SORD, SPR, SQLE, SRM, ST3GAL5, ST3GAL6, ST6GALNAC6, ST8SIA1, ST8SIA5, STS, SULT1E1, SULT2A1, SULT2B1, SUOX, TALDO1, TAT, TH, TK1, TLR4, TPK1, TPO, TRMT1, TYMS, TYR, UGCG, UGDH, UGT8, UPRT, UROC1, UROD, UROS, UXS1, XDH

Column: 41598_2020_71674_MOESM9_ESM.xlsx-protein_interactors_of_KYNU-Unnamed_1
Caption: interactions were 988 and protein interactors were 412 (Fig. 4 and see Supplementary Table **S9**)  Supplementary Table S9
Genes (127): AADAC, AADACL2, AADACL3, AADACL4, AADAT, ACACA, ACACB, ACADL, ACCS, ACCSL, ACMSD, ADK, ADSS2, AFMID, ALDH2, AMPD3, APMAP, ARHGAP15, ASNS, ASS1, BBOX1, BCCIP, BHMT, C11orf58, CAT, CBS, CFL1, CHI3L1, CHORDC1, CHST7, CNDP2, COIL, COQ6, CRYZL1, CSE1L, CTH, CXCL8, CYB5R2, CYCS, DAO, DMGDH, DSTN, FAH, FH, FUBP1, GCH1, GDA, GLRX, GMPS, GNS, GPR35, GPT, GPT2, GSR, GSTZ1, HAAO, HPD, HPDL, HSD17B6, HTD2, IDO1, IDO2, IFIT1, IFNG, IL6, IVD, KHSRP, KMO, KYAT1, KYAT3, KYNU, LDHA, LDHAL6B, LIPE, MEMO1, MGLL, MRPL1, MVD, NAGK, NAMPT, NAPRT, NCEH1, NDRG1, NFS1, NME8, NUP210, OGDH, OXCT1, OXCT2, PEPD, PFAS, PIPOX, PPIA, PPM1G, PPP4R3B, PSAT1, PUS1, PUS3, PUSL1, QPRT, RET, RGN, RPS6KA1, RTN4IP1, SF3B3, SGTA, SIRT1, SMOX, SMS, SOD2, SPR, SQLE, SSU72, SUOX, TAT, TDO2, TFPI2, TMLHE, TNFAIP6, TP53I3, TPH1, TPH2, TPM3, UROC1, VAT1, VAT1L, WARS1

Column: 41598_2020_71674_MOESM9_ESM.xlsx-Essential_protein_interactors-Unnamed_1
Caption: interactions were 988 and protein interactors were 412 (Fig. 4 and see Supplementary Table **S9**)  Supplementary Table S9
Genes (307): A4GALT, AACS, AASDHPPT, AASS, ABAT, ACACB, ACADM, ACAT1, ACAT2, ACE2, ACLY, ACOT12, ACOT8, ACOX2, ACSS2, ADA, ADH5, ADI1, ADPGK, AFMID, AGA, AGL, AGMAT, AGPS, AGTR1, AGXT, AGXT2, AK3, AK4, AK5, AKR1A1, AKR1B1, AKR1D1, ALDH4A1, ALDH7A1, ALDH9A1, ALG1, ALG12, ALG2, ALG3, ALG5, ALG6, ALG8, ALOX12B, AMD1, AMDHD1, AMT, AOC3, AOX1, APRT, AQP8, ARSA, ASAH1, ASMT, ASNS, ASS1, ATIC, B3GALNT1, B3GALT5, B3GNT2, B3GNT3, B3GNT5, B4GALNT1, B4GALT5, BCO1, BPGM, BSG, BTD, CAD, CAT, CBS, CD74, CDIPT, CDO1, CERK, CES2, CHAT, CHDH, CHIA, CMA1, CMAS, CMPK1, CMPK2, COQ2, COQ3, COQ5, CPOX, CPS1, CS, CYP11A1, CYP1A2, CYP1B1, CYP26A1, CYP26B1, CYP27A1, CYP2C18, CYP2C8, CYP2C9, CYP39A1, CYP3A4, CYP3A7, CYP46A1, CYP51A1, CYP7B1, DCK, DCTD, DCTPP1, DDC, DDO, DEGS1, DEGS2, DGUOK, DHCR24, DHDDS, DHDH, DHODH, DLAT, DLD, DMGDH, DOLPP1, DPAGT1, DPYD, DPYS, DTYMK, ENOPH1, EPHX1, FASN, FDFT1, FECH, FHIT, FTCD, FUT3, FUT9, G6PD, GALC, GALE, GALM, GART, GATM, GCDH, GCNT2, GDA, GGH, GLB1, GLS, GMDS, GNMT, GNS, GOT1, GOT2, GPD1, GPD2, GPT2, GRHPR, GSR, GSS, GSTZ1, GUK1, GUSB, HAAO, HCCS, HIF1A, HLCS, HMBS, HMGCL, HNMT, HPRT1, HSD11B1, HSD11B2, HSD17B12, HSD3B7, IDUA, IL4I1, INPP1, ITPA, ITPK1, KARS1, KHK, KYAT1, KYNU, LCAT, LCT, LDHD, LIAS, LIPT2, LPL, LSS, LTA4H, LTC4S, MCEE, MDH2, MGAT2, MGAT3, MIF, MLYCD, MMUT, MOCS1, MOCS2, MOGS, MPI, MTFMT, MTHFD2, MTHFR, MTR, MTRR, MVD, MVK, NADSYN1, NAGK, NAGLU, NAGS, NANS, NME4, NMNAT1, NNMT, NNT, NR4A2, NT5C, NT5C3A, NT5E, NT5M, NTPCR, NUDT12, NUDT2, OAT, ODC1, OTC, PAICS, PC, PCK1, PCK2, PDXK, PEMT, PFAS, PGD, PGS1, PHGDH, PHOSPHO1, PHYH, PHYKPL, PIGB, PIGV, PIK3C3, PISD, PLCB1, PLPP1, PMM2, PNMT, PNP, PNPO, PPAT, PPCDC, PPCS, PPOX, PTDSS2, PTS, QDPR, QPRT, RDH5, SC5D, SCARB1, SGPP1, SGSH, SHMT1, SHMT2, SI, SLC27A2, SLC33A1, SLC35A1, SLC35D2, SLC5A6, SLC5A7, SLCO1B1, SMPD3, SOD1, SOD2, SORD, SPR, SQLE, SRM, ST3GAL5, ST3GAL6, ST6GALNAC6, ST8SIA5, STS, SULT1E1, SULT2A1, SULT2B1, SUOX, TALDO1, TAT, TH, THTPA, TK1, TPK1, TPO, TRMT1, TYMS, TYR, UCK2, UGCG, UGDH, UGT8, UPRT, UROD, UROS, XDH

Column: 41598_2020_71674_MOESM9_ESM.xlsx-Essential_protein_interactors-Unnamed_2
Caption: interactions were 988 and protein interactors were 412 (Fig. 4 and see Supplementary Table **S9**)  Supplementary Table S9
Genes (410): A4GALT, AACS, AASDHPPT, AASS, ABAT, ABCA1, ABCC1, ABCC3, ACACB, ACADM, ACADSB, ACAT1, ACAT2, ACE, ACE2, ACLY, ACMSD, ACOT12, ACOT8, ACOX2, ACSS2, ADA, ADH5, ADI1, ADPGK, AFMID, AGA, AGL, AGMAT, AGPS, AGTR1, AGXT, AGXT2, AK3, AK4, AK5, AKR1A1, AKR1B1, AKR1D1, ALAD, ALDH18A1, ALDH4A1, ALDH6A1, ALDH7A1, ALDH9A1, ALG1, ALG11, ALG12, ALG2, ALG3, ALG5, ALG6, ALG8, ALOX12B, AMACR, AMD1, AMDHD1, AMT, AOC3, AOX1, APIP, APRT, AQP8, ARSA, ARSB, ASAH1, ASMT, ASNS, ASS1, ATIC, AUH, B3GALNT1, B3GALT5, B3GNT2, B3GNT3, B3GNT5, B4GALNT1, B4GALT5, BAAT, BCAT2, BCO1, BPGM, BSG, BTD, CAD, CAT, CBS, CD74, CDIPT, CDO1, CERK, CES2, CH25H, CHAT, CHDH, CHIA, CMA1, CMAS, CMPK1, CMPK2, COASY, COQ2, COQ3, COQ5, COQ6, COQ7, CPOX, CPS1, CRLS1, CS, CTH, CYP11A1, CYP11B2, CYP1A2, CYP1B1, CYP26A1, CYP26B1, CYP27A1, CYP2C18, CYP2C19, CYP2C8, CYP2C9, CYP2F1, CYP39A1, CYP3A4, CYP3A7, CYP46A1, CYP51A1, CYP7B1, DBH, DCK, DCTD, DCTPP1, DCXR, DDC, DDO, DEGS1, DEGS2, DERA, DGUOK, DHCR24, DHDDS, DHDH, DHODH, DLAT, DLD, DMGDH, DOLK, DOLPP1, DPAGT1, DPYD, DPYS, DTYMK, DUT, ENOPH1, EPHX1, ESD, FAH, FASN, FDFT1, FDXR, FECH, FH, FHIT, FPGS, FTCD, FUT3, FUT8, FUT9, G6PD, GAA, GAL3ST1, GALC, GALE, GALM, GALT, GAMT, GANAB, GART, GATM, GBE1, GCDH, GCH1, GCNT1, GCNT2, GDA, GFUS, GGH, GLB1, GLS, GLYCTK, GM2A, GMDS, GMPS, GNE, GNMT, GNPAT, GNS, GOT1, GOT2, GPD1, GPD2, GPHN, GPI, GPT, GPT2, GRHPR, GSR, GSS, GSTZ1, GUK1, GUSB, HAAO, HCCS, HGD, HGSNAT, HIF1A, HLCS, HMBS, HMGCL, HMGCR, HNMT, HPGD, HPRT1, HSD11B1, HSD11B2, HSD17B12, HSD17B4, HSD3B7, HYI, IDUA, IL4I1, INPP1, IPMK, ITPA, ITPK1, IVD, KARS1, KDSR, KHK, KMO, KYAT1, KYNU, LCAT, LCT, LDHA, LDHD, LDLR, LIAS, LIPT1, LIPT2, LPL, LSS, LTA4H, LTC4S, MCEE, MDH2, MGAM, MGAT1, MGAT2, MGAT3, MIF, MLYCD, MMUT, MOCS1, MOCS2, MOGS, MPI, MTFMT, MTHFD1, MTHFD2, MTHFR, MTR, MTRR, MVD, MVK, NADSYN1, NAGA, NAGK, NAGLU, NAGS, NANP, NANS, NAPRT, NAT1, NIT2, NME4, NMNAT1, NNMT, NNT, NQO1, NR4A2, NR5A1, NSDHL, NT5C, NT5C3A, NT5E, NT5M, NTPCR, NUDT12, NUDT2, OAT, ODC1, OTC, PAH, PAICS, PC, PCK1, PCK2, PCYT2, PDE7A, PDXK, PEMT, PFAS, PGD, PGM3, PGP, PGS1, PHGDH, PHOSPHO1, PHYH, PHYKPL, PIGB, PIGN, PIGV, PIK3C3, PISD, PLCB1, PLPP1, PMM2, PMVK, PNMT, PNP, PNPO, PNPT1, PPAT, PPCDC, PPCS, PPOX, PRODH2, PSAT1, PTDSS1, PTDSS2, PTEN, PTS, PUS1, QDPR, QPRT, RDH5, RPE65, RPIA, SAT1, SC5D, SCARB1, SGPL1, SGPP1, SGSH, SHMT1, SHMT2, SI, SLC16A1, SLC18A3, SLC25A10, SLC25A17, SLC27A2, SLC2A1, SLC33A1, SLC35A1, SLC35D2, SLC5A6, SLC5A7, SLCO1B1, SMPD3, SOD1, SOD2, SOD3, SORD, SPR, SQLE, SRM, ST3GAL5, ST3GAL6, ST6GALNAC6, ST8SIA1, ST8SIA5, STS, SULT1E1, SULT2A1, SULT2B1, SUOX, TALDO1, TAT, TH, THTPA, TK1, TPK1, TPO, TRMT1, TYMS, TYR, UCK2, UGCG, UGDH, UGT8, UPRT, UROC1, UROD, UROS, UXS1, XDH

Column: 41598_2020_71674_MOESM8_ESM.xlsx-Human_essential_proteins-Unnamed_1
Caption: proteins from human metabolic model HMR 2. There were 1,401 essential proteins (Supplementary Table **S8**)  Supplementary Table S8
Genes (70): ACSS2, ACTG1, ADK, AHDC1, ANXA7, BNIP2, CAV1, CCNC, CCNI, CEP89, CHD4, CIZ1, CREG1, DECR1, DYNC2H1, EFEMP1, FBXO9, FKBP8, FLI1, GRAP, HAX1, HCAR3, HMCN1, HNRNPM, HPS1, ING5, KEAP1, KYNU, LMNB2, LRCH4, MED14, MTMR2, NCOA3, NFKB1, NHSL2, ODF2L, OSER1, PABPC1, PAFAH1B1, PDIA3, PLIN3, POGZ, PPP1CB, PSD3, PUM2, RB1, RBM17, RBM39, RHOA, SCN2A, SCYL2, SYNC, TAF9, TERT, TIA1, TMBIM4, TNIP1, TOX4, TRPC1, TSNAX, TTC7A, USO1, UXT, VWF, WIPI2, WWP1, XPO5, ZHX2, ZMYM2, ZYX
